Paper: PMC4618526
Source: Rummagene, which extracts columns of genes from supplementary tables. Genes are given as human symbols even where the study used another organism, and not in the table's order.

Column: pone.0140979.s002.xlsx-up-regulated_genes_CTRL_cells-ID; pone.0140979.s002.xlsx-up-regulated_genes_CTRL_cells-Gene_Name; pone.0140979.s001.xlsx-up-regulated_genes_CTRL_cells-ID; pone.0140979.s001.xlsx-up-regulated_genes_CTRL_cells-Gene_Name
Caption: and ≤0.5 in the event of downregulation: 75 upregulated genes and 6 downregulated genes (**S2 Table**)  Lists of genes upregulated or downregulated in CTRL cells upon P. aeruginosa infection.We defined significant regulation as an at least 2-fold increase (tab: up-regulated genes CTRL cells) or decrease (tab: down-regulated genes CTRL cells) in expression after infection versus baseline (0 h), with P<0.001. ID, unique gene identifier; 0 h, nonstimulated; 4 h and 6 h, 4 and 6 hours postinfection; FC, fold change; adjpBH, adjusted P value to which the α cutoff was applied. Lists of the 171 selected upregulated or 236 selected downregulated genes differentially expressed between CF and CTRL cells in response to P. aeruginosa infection: For genes differentially expressed between CF and CTRL cells at baseline (0 h) and after infection, we computed the ratio of the FC value at each postinfection time point over the FC value at 0 h and then selected ratio ≥1.5 (upregulation: tab: upreg CF vs CTRL) and ≤0.6 (downregulation; tab: down reg CF vs CTRL), at one or more postinfection time points. For genes differentially expressed at a single time point or at two or three consecutive time points (2 and 4 h; or 2, 4 and 6 h; or 4 and 6 h), we selected FC≥2 (upregulation; tab: upreg CF vs CTRL) and FC ≤0.5 (downregulation; tab: down reg CF vs CTRL).(XLSX)  Click here for additional data file
Genes (69): IL17C, RASGEF1B, NFKBIA, IL20, TCP11L2, SLIT1, NR1D1, TSHZ2, ABCA12, SULT1E1, ARRDC3, DEPP1, PER2, PER3, ZC3H12A, CXCL2, VLDLR, ELF3, NAALADL2, SLC6A9, KIF21B, PLK1, STC2, BCL3, TNFSF15, TEF, RHOB, SLCO4A1, PGLYRP3, HSPA6, NEBL, NGFR, SOX21, CIART, GEM, GABRP, TNFAIP2, MKI67, HSPA1A, GDF15, KLF2, HSPA1L, CHAC1, PRDM1, MYEOV, CCL2, SLC34A2, DDIT4, NOD2, ELF5, TNF, TJP3, CENPA, BBC3, FRY, MMP13, CCL20, SLC7A11, FBXO32, BIRC3, EREG, PLA2G4E, ADM2, TRIM2, UTS2, CREBRF, HMMR, SORCS2, FA2H

Column: pone.0140979.s002.xlsx-down-regulated_genes_CTRL_cells-ID; pone.0140979.s002.xlsx-down-regulated_genes_CTRL_cells-Gene_Name; pone.0140979.s001.xlsx-down-regulated_genes_CTRL_cells-ID; pone.0140979.s001.xlsx-down-regulated_genes_CTRL_cells-Gene_Name
Genes (5): ZNF367, CDCA7, EGR1, NAP1L3, SMAD6

Column: pone.0140979.s002.xlsx-upreg_genes_CF_vs_CTRL-ID_Ensembl; pone.0140979.s001.xlsx-upreg_genes_CF_vs_CTRL-ID_Ensembl
Genes (122): SAA4, CYGB, TDRD5, ANXA6, IL24, MRGPRX3, GEM, MOXD1, VEPH1, TMPRSS2, MMP13, LUM, C3, SERPIND1, VSTM2L, NFKB2, PHACTR1, CXCL3, TNFAIP6, CHST2, BHLHE41, CLDN14, ICAM1, C1QTNF1, TNF, CFB, SH2D2A, TRAF1, SERPINB4, SOCS1, SOCS3, MMP9, LAPTM5, SAA2, GREM1, C11orf96, NEURL3, IL32, SERPINA9, MRGPRX4, FBXO32, MSC, GSTM1, BBC3, SQSTM1, GZMB, EDIL3, IFIT3, TSLP, PTX3, MMP10, PLAT, PDGFB, MYH15, TBX2, IL2RG, MRNIP, CDKN2A, ECHDC3, ANKRD1, THY1, FFAR2, S100A7, GNG11, PTGES, IL11, RND1, FOXC2, BIRC3, NLRP2B, CSF2, MMP1, KCNJ12, LCP1, ACOD1, TRIM47, FCRLA, OLR1, B3GNT7, BEX1, SCG5, SERPINA3, POSTN, MX1, CSF3, EFNA1, INHBA, CLGN, CFI, NEDD9, RHD, IRF1, TRIML2, VIM, RHOB, HCAR3, UBD, RARRES1, IL20, SERPINA1, BMP2, HSPA6, NFKBIA, KLF2, BMF, ROBO4, RASSF4, HS3ST2, SIRPB1, TLR4, LCK, LY6K, CABLES1, IL17C, UNC13A, LTB, CCL2, CXCL5, CCL20, IFITM1, CXCL2, TNIP3

Column: pone.0140979.s002.xlsx-upreg_genes_CF_vs_CTRL-Gene_Name; pone.0140979.s001.xlsx-upreg_genes_CF_vs_CTRL-Gene_Name
Genes (126): CXCL2, LUM, MRGPRX4, SERPINA1, CFI, KLF2, PTGES, MYH15, BHLHE40, GREM1, RHD, MSC, POSTN, IRF1, TRAF1, MMP13, B3GNT7, IL17C, TNFAIP6, ICAM1, CHST2, LTB, GSTM1, FFAR2, TSLP, SERPINA3, FBXO32, CCL20, C1QTNF1, TBX2, ECHDC3, TRIML2, SAA4, VEPH1, GZMB, C11orf96, SAA2, BBC3, S100A7, IFIT3, MMP1, TLR4, MMP12, TMPRSS2, LY6K, MRNIP, BEX1, LCP1, EFNA1, GEM, THY1, CXCL5, FOXC2, IL2RG, C3, TRIM47, NEDD9, UBD, PLAT, CYGB, LAPTM5, GNG11, OLR1, SOCS3, CLDN14, HSPA6, FCRLA, SOD2, TNIP3, RHOB, VIM, CSF3, MMP10, SOCS1, HCAR3, RARRES1, RASSF4, SIRPB1, CDKN2A, RND1, IFITM1, CFB, INHBA, TDRD5, SERPINB4, SCG5, SH2D2A, SQSTM1, PHACTR1, CXCL3, MMP9, EDIL3, PDGFB, IL24, ACOD1, SERPINA9, HS3ST2, NFKBIA, MRGPRX3, KCNJ12, MX1, SERPIND1, CSF2, TNF, BHLHE41, MOXD1, NEURL3, VSTM2L, ANKRD1, BMP2, CLGN, ANXA6, LCK, IL20, ROBO4, BMF, NEFL, CCL5, NFKB2, CABLES1, IL32, BIRC3, IL11, PTX3, CCL2, UNC13A

Column: pone.0140979.s002.xlsx-down_reg_genes_CF_vs_CTRL-ID_Ensembl; pone.0140979.s001.xlsx-down_reg_genes_CF_vs_CTRL-ID_Ensembl
Genes (166): LY6G6C, EPHX3, KLK8, PALMD, ACP3, TGM1, SPINK5, CACNG4, ADAP1, CYP26B1, SLIT1, KIT, CHI3L1, FLG2, HLA-DRB1, CEBPA, CKMT1B, GJC2, FGD3, JAM3, INHBE, CYP2D6, DLX3, LIAT1, CYP2W1, VLDLR, DLX5, TNNI2, ELF5, SYBU, ZNF727, SULT2B1, CLDN17, CALML5, DGCR6, MKX, GDPD3, IGFBP2, PCSK6, SLC34A3, FOXN1, KLK9, TRPV6, CES2, CRCT1, KPRP, FLVCR2, TMPRSS11F, HUNK, ABCA12, FRY, GUCY1B1, CBS, MSLN, LRRC37A, KALRN, KLK10, CA9, PNMA2, TSPAN33, DAPL1, TMPRSS13, ANKFN1, ATP10B, NMU, HAS1, WASHC1, LMO7, TNNC1, NLGN4Y, GPT2, KLK13, TMEM79, SPTBN2, DUSP2, A2ML1, USP9Y, SPRR2D, CKB, CACNA1D, KRT4, HES5, RBBP8NL, TP73, CLIC2, ASNS, MPIG6B, CAPN14, SOD3, TRIM2, PNLDC1, TMPRSS11B, PRIMA1, NUP210, ASIC2, AQP5, PAG1, CES3, PSAT1, NCCRP1, SHF, CTH, DIPK1B, PRSS27, SLPI, KCNC3, FLG, CNFN, SLC60A1, ARHGAP40, SLC15A1, E2F2, EFNA3, MAB21L4, IZUMO1, PRMT8, ATP12A, BLTP3A, PPBP, OTOP2, EIF1AY, SCEL, PRODH, MUC15, IGLON5, FMO3, PRKG1, GRHL1, LRAT, SPRR1A, TTC39A, DDIT4, CDH16, KLK12, NWD2, EPHA4, BNIPL, NPR3, EGR1, MUC16, KSR1, ULBP1, CHAC1, PLEKHA7, PRRT4, MMP16, KRTDAP, DSG1, SPACA4, JDP2, C12orf56, SAMD11, SLITRK6, ECM2, SLC4A5, ADM2, HORMAD1, TUBE1, PTPRS, ARK2C, FPR1, ALDH1L2, SPRR1B, EPHB6, STC2, LIPK

Column: pone.0140979.s002.xlsx-down_reg_genes_CF_vs_CTRL-Gene_Name; pone.0140979.s001.xlsx-down_reg_genes_CF_vs_CTRL-Gene_Name
Genes (162): MAB21L4, NLGN4Y, ZNF727, ADAP1, LRAT, SPTBN2, ASNS, CNFN, TRPV6, MMP16, DSG1, HLA-DRB1, GJC2, STC2, PRSS27, TMEM79, CYP2D6, SOD3, C12orf56, KSR1, CAPN14, PCSK6, FMO3, ULBP1, EPHX3, SPRR2D, NCCRP1, JAM3, KLK9, CA9, GUCY1B1, EIF1AY, AQP5, SHF, LRRC37A, ARHGAP40, PAG1, MSLN, TSPAN33, LIAT1, KLK13, EFNA3, CACNG4, SCEL, ASIC2, ADM2, CKMT1B, SLC15A1, KLK8, ARK2C, DUSP2, ATP12A, MUC16, TMPRSS13, ELF5, KCNC3, SLIT1, JDP2, PNLDC1, TNNI2, KIT, LMO7, SLC4A5, DDIT4, NMU, ATP10B, NUP210, TTC39A, CYP26B1, FGD3, CLIC2, DLX5, DLX3, EGR1, SAMD11, CHI3L1, IGLON5, RBBP8NL, TRIM2, BNIPL, PRIMA1, PRODH, DIPK1B, SPACA4, CACNA1D, CTH, GPT2, FLVCR2, E2F2, GSTT1, A2ML1, ANKFN1, TMPRSS11F, MUC15, SLC34A3, KALRN, GDPD3, TGM1, KLK12, USP9Y, GRHL1, HES5, TP73, CEBPA, SLITRK6, TUBE1, HAS1, PRKG1, IGFBP2, FPR1, INHBE, EPHB6, ABCA12, NPR3, SPRR1B, KPRP, HORMAD1, EPHA4, CDH16, HUNK, TMPRSS11B, IZUMO1, PSAT1, TNNC1, LY6G6C, PPBP, CBS, MPIG6B, DAPL1, KRTDAP, ALDH1L2, SULT2B1, KLK10, FLG, ACP3, PNMA2, CRCT1, VLDLR, PLEKHA7, CLDN17, FRY, BLTP3A, CHAC1, PRMT8, OTOP2, CYP2W1, FOXN1, CES3, CES2, DGCR6, SPINK5, MKX, LIPK, PALMD, SYBU, SLC60A1, PRRT4, NWD2, CALML5, KRT4, CKB, SPRR1A
